Paper: PMC3513752
Gene lists read by software from the paper's tables and supplementary files (Rummagene). Names were converted to human gene symbols, whatever the organism studied; row order is not kept.

Column: JO2012-135186.nxml--Marker
Caption: CD3 and CD2. The Immunophenotypic profiles of childhood ALL in Yogyakarta are presented in **Table 3**  Immunophenotypic profiles of childhood ALL in Yogyakarta, Indonesia%CD2CD3CD7CD10CD19CD22CD79aCD34TdTCD33CD13CD117MPO
Genes (10): ANPEP, CD19, CD2, CD22, CD33, CD34, CD7, KIT, MME, MPO
